Paper: PMC4209140
Source: Rummagene, which extracts columns of genes from supplementary tables. Genes are given as human symbols even where the study used another organism, and not in the table's order.

Column: supp_msu248_Positive-Selection_supplementary_material_Tables_S1_S2.pdf-5-Unnamed_0; supp_msu248_Positive-Selection_supplementary_material_Tables_S1_S2.pdf-6-Unnamed_0
Caption: Supplementary Data
Genes (14): F10, F11, F12, F13A1, F13B, F2, F3, F5, F7, F8, F9, FGA, FGB, FGG
